Gene lists read by software from the paper's tables and supplementary files (Rummagene). Names were converted to human gene symbols, whatever the organism studied; row order is not kept.

Genes (162): RSRP1, NUBPL, CREB1, SPG11, PPM1K, HACD4, XRCC2, C18orf32, SLC25A51, MBD4, PATE2, ABRAXAS1, SNAPC1, PLA2G2D, EXO5, ZNF577, ZNF652, HSD17B7, PPA2, LSM2, LMOD3, INIP, HNRNPU, SEMA3E, DENR, WSB1, STRIP2, TRIM13, PNPO, MAGT1, ATG10, TMEM106A, MAPKAPK3, ALPP, VPS41, CEP19, JHY, GOLGA6L6, CFLAR, DST, NUP62, CHRNA5, TUBB, GPI, IL10, NLRP8, TNRC6B, PNPT1, RHBDL2, XTBD1, BLOC1S6, METTL21A, MINDY1, BLZF1, FKBP14, PPP2R3A, YRDC, DUSP19, GALNT3, QRFPR, FKBP4, NDUFAF2, COA8, TIGD5, PTGR2, TMEM267, MFSD11, HYPK, BIRC3, TDRD1, MCMDC2, TDP1, SLC4A5, NDUFAF7, H2AC25, TLCD3A, OCIAD1, BMP8B, RAX2, DOP1B, TCF7L2, SPN, SYAP1, PLIN5, CSAD, RPLP0, USP49, CTNND1, EID2B, ZMAT3, ZNF14, CTSH, CMTM7, PCYOX1, CMKLR2, ERAP2, ZNF223, TMED1, C21orf58, ARL16, IL17RD, CCBE1, TMEM17, PSMA1, TNFSF15, ZNF786, ZNF682, TCAF2, N4BP2, DDX51, MYO3B, ZNF483, DCLRE1C, THEM6, SLC35E1, RPS2, MBTD1, ZNF557, HMBS, C2orf69, MCM8, KLHL28, HAUS2, SPNS2, CD164, RPL8, GDPD1, PLAUR, ZNF486, SLC5A8, PLEKHB2, PHAX, LEP, NEURL1B, DTWD2, MIGA1, ZNF549, CRCP, SYNJ2BP, AMY2A, TNFSF14, ZNF394, LRRFIP1, ZNF738, SHROOM4, CSF2RA, ZNF69, CXCL16, HYKK, ENO1, DMC1, TBC1D32, SSTR2, SPTLC1, TUBG1, DTD1, CCDC125, TMEM156, PPARGC1B, FMC1, EVI5, KLHL35
Column: 41598_2022_6934_MOESM3_ESM.xlsx-Black-x
Caption: a regulatory network between lncRNAs and protein-coding genes. We found LINC01018, ITCH-IT, ITPK1-AS1, FOXP1-IT1, FAM2**3**  Supplementary Information 3

Genes (760): TENT5C, BCL2L1, OSBPL7, TRANK1, CXCL2, DPEP1, LXN, ITM2C, CDC42EP5, TTC38, XRN2, NEDD4L, STX16, PTP4A3, PARVB, MPC1, ALDH3A2, ACOT9, GGT6, UAP1, SLC44A4, NXPE1, PYY, VSIR, ADH1C, AKR1B10, UGT2A3, ZC3H12C, RNF125, CLEC10A, ADH1A, HOXD1, CAMK1G, MARCKS, SYTL4, GPX1, UBE2J1, BRINP3, LYPD8, DDX60, CDKN2B, ANPEP, CDC42SE2, TMEM59, MMP3, SELENBP1, STARD10, SLC66A2, PHLPP2, NRIP1, NUDT1, BTNL8, TRIP6, PLAAT2, FGL2, ACADS, CHGB, ZNF581, MTMR10, CHCHD10, ASAP3, HAPLN1, OTOP2, HRCT1, AKAP7, CYCS, BTNL3, GPAT3, NNT, TPBGL, WSCD1, SH3RF1, MCOLN2, SAMD9, SHROOM3, COLGALT1, COL4A6, RALGAPA1, FOXA1, CASP7, FMO5, CAPN13, TMIGD1, GSKIP, ACOT11, BCAS1, KCTD9, PHYH, CA1, CNN2, IL10RB, MARVELD3, SLCO2A1, RNASE4, CTSE, AKAP19, RDH5, NAP1L1, EHHADH, PAFAH2, SGPP2, OCEL1, A1CF, SLC9A2, RIOK3, UQCR10, NKD2, SIDT1, ATP23, SACK1D, UQCRC2, SLC17A1, ILDR1, XDH, SPDEF, CEACAM7, FOXD2, RAP1GAP, B3GNT6, PTGDR2, CES3, MBOAT1, SKP1, EPHX4, UGGT2, MALL, NIPAL1, GLDN, MT1G, JCHAIN, SCNN1A, BTBD3, NANS, VWA3B, SLC25A20, ACADVL, PODXL, FRYL, CLDN2, CALML4, TMCC3, SLC35A1, PAG1, LRRC66, SLC35A3, FLNB, UGT1A10, KRT20, CALCOCO2, APOBR, GCNT3, TGFBI, CLCA4, PBLD, IFITM3, MSX1, NEU4, SLC1A1, TRMT112, CDS1, ATP2A3, MYO5C, FGF9, S100A11, LY6E, NDRG2, CLDN8, NAT2, TRAF3IP2, CYSTM1, ABCC3, RBM47, FANCA, TCFL5, TNFSF10, ST3GAL4, TEX11, UGP2, RASSF6, FCGRT, PLEKHA6, GCNT2, FLVCR2, ADISSP, NOSTRIN, PLS1, P2RX4, CEACAM1, SUCLG2, MLPH, STC1, FADS1, HMGCS2, PRELID3A, C19orf33, HSD11B2, ENTPD5, PTP4A1, SLC25A24, EFHC2, PRDX6, TENT5A, PIP5K1B, SEMA4G, IQGAP2, ESM1, CD209, TAMALIN, PLAC8, RTN4, TMEM54, GNE, C4orf33, VSTM2A, VWA5A, PTPN12, FABP2, MT1E, NDNF, SIPA1L2, KIAA0513, CD79A, SERINC2, SEMA6D, MT1X, CDHR2, NR5A2, PGCKA1, CKMT1A, SLC9A1, ABCG2, SH3KBP1, CHKA, BMP2, CIBAR1, SCNN1B, CEBPB, MTUS1, SLC35G1, CCND1, IRAK2, GPT, RETNLB, ARHGAP44, DENND1B, SULT1A2, COBL, MT2A, CAMK2N1, TSPAN3, POU2AF1, PTPRR, ACSL4, EPB41L4B, STRADB, NMB, MUC12, CST1, CTSS, CLIC5, MT1H, TINAG, CA2, ALDH6A1, CCDC68, KRT80, SLC45A2, ENTREP2, OAF, MT1A, NBPF9, PDCD4, DBNDD1, ACSF2, SLC46A3, SLC22A23, MUC2, KRT19, ACAA1, IL24, HMGCL, SYTL2, SMYD3, ACSS2, SULT1A1, CGN, PTPRF, PCK1, HNF4G, PPARGC1A, BOD1, MOB3B, ELOVL6, GPR15LG, SLC4A4, COXFA4L3, NEDD9, CLCA1, DOK4, CKB, MAN2A1, SSB, SOSTDC1, CAT, MB, SMPDL3A, ACSM3, TRIM36, BSG, CA4, PDE8A, MGLL, MGST3, MAPK3, UGT2B10, GALM, P2RX1, CLYBL, NHSL3, VPS4B, DUSP14, TMEM237, GCG, HADH, PER2, BMP6, P2RY14, CHP1, ETHE1, BAIAP2L2, SCGB2A1, C9orf152, LAMP2, ZNF503, SLC40A1, ABHD3, ACSL5, TMEM185B, ZZEF1, MS4A12, RORC, IER5L, SLC35A5, REP15, CNNM4, FTSJ1, MAD2L2, SLC60A1, INTS13, MT1F, DHDDS, HHLA2, CNTN3, TMEM132A, MAOA, H1-2, CD1D, MTSS1, LIMA1, CMBL, CXCL8, TMEM253, AP3M2, UBD, TMEM236, TPSG1, PHYKPL, MUC4, SCIN, PKIB, TNFRSF17, TRPM6, COL17A1, HEPACAM2, CAMK1D, RNF14, ANKLE2, AQP8, TMPRSS2, BMP5, ELOVL5, AP5M1, MYO1A, ATP5PB, FRMD3, LRRC26, RHOU, VSIG2, SOWAHA, WASL, NSG1, SLC39A5, TP53I3, DHRS9, HSD17B2, TNFRSF13B, FTH1, HTR4, SDCBP2, FZD5, PGM1, CCL23, STC2, IPO5, IGSF3, FAM107B, LGALS4, FUCA1, PLOD3, GBA3, CD27, CHST5, TMPRSS3, PIK3CG, BEST2, UGT2B17, SHB, ANKRD9, CDK12, S100A3, ASAP2, SALL4, TP53INP1, PRADC1, DSC2, HIBCH, RCN1, SLC26A2, SH3BGRL2, SHISA5, FFAR4, DCTD, ADTRP, UGT2B15, PFKFB3, ABCB1, CFB, RAPGEFL1, ECH1, IRAG2, ABCA5, TCEA3, ZBTB7C, MT1M, CCL28, MXD1, LRP11, RSL1D1, CTPS1, ZNF439, ADAMDEC1, UGDH, PRR5L, MMUT, GRAMD1A, ADA, PLCD3, SLC22A5, RABEPK, ADGRL3, LCE6A, TMEM37, DNASE1L3, BKGD, PAPSS2, CLDN7, TMEM45B, NXPE4, TSPAN7, ANXA3, TMEM9, EAPP, ENDOD1, ITGB7, PEX11A, ALKAL2, CA12, SI, ZNF239, EDIL3, LGALS2, SPPL2A, PAQR8, LCOR, ANG, SLC49A4, GPRIN2, SRI, TMEM9B, RAVER2, UGT2B11, ATP2C2, SLC30A10, APPL2, MACIR, ANGPT2, SLC25A34, MMP28, NKD1, MBNL3, PLS3, SQOR, TDP2, CYP2J2, CXCL5, CDC50B, HGD, GOLM1, DEF8, RAB27B, IQCF6, BCAR3, CPT2, ZG16, FAM162A, SGK1, CDHR5, TMEM131, AGTRAP, SNX24, LRRC31, TTLL6, PMAIP1, ADORA3, ST6GALNAC6, TFCP2L1, TMEM171, HSD17B11, DEFB1, CAPN9, FNIP2, SLC51B, PRKACB, SULT2B1, EXPH5, ACADM, PROM2, NEO1, SEMA3B, CLDN23, FGFRL1, MYL6B, MS4A8, TP53INP2, AOC1, NAAA, AMPD1, HILPDA, DOCK10, AGR3, TACSTD2, GRAMD4, RNF103, CKMT1B, PTGDR, PIGR, NET1, PIGZ, MICAL2, TRAF5, ITLN1, TUBAL3, MMP1, CHP2, LGALS3, CBFB, PTGES, MTFR1, LRRC19, C1orf115, MPPE1, LAMA1, PCK2, GNA11, NR1H4, CBX4, EAF2, SLC67A1, SELENOP, AGAP3, SPON1, EGFL6, GPA33, TLCD4, SATB2, ZFP3, RUNDC3B, ACOX1, PLD1, BDKRB2, UBFD1, FCGBP, CAPN5, BLACAT1, KLK1, SLC16A9, RETSAT, GUCA2B, CWH43, PALD1, MTM1, GIPC1, CDC14A, NPY, ST6GALNAC1, HIGD1A, YEATS2, TESK2, ANK3, ENOSF1, AKR7A3, PCBD1, DYRK2, FXYD3, HYCC2, PARM1, ARL14, SPIB, ACAT1, PTGER2, ENTPD8, MMP7, LDHD, MRPL35, PHLDA1, WDR54, CHGA, KLRB1, IFITM2, POP5, INAVA, ETFDH, CNTFR, CYP3A5, LAMC2, CHLSN, SLC26A3, HADHB, JAML, STX19, SULT1B1, ETFB, SNX10, NHERF4, GPD1L, LRRC1, ACSM5, CA9, GDPD3, CES2, EDN3, FAM3D, TSPAN8, KBTBD11, SDHA, SAMD13, CLRN3, SAGE1, PTPRH, HPGD, IMPA2, AGR2, SLC36A1, CPNE8, NANOS3, ZNF91, TNFRSF12A, CD177, RELL1, KRCC1, TSPAN5, GRINA, COL4A5, CHI3L1, PTGER4, GOT1, EPHB4, PLCL2, CA7, BRPF3, SOD2, PLA2G10, AHCYL2, FAM89A, OR2A14, PDE6A, PDE9A, MAPRE1, LRRC20, BEST4, SLC44A1, CYP4F12, SFTPD, SMARCC1, PLCE1, SLC17A4, DHRS11, SACK1E, AARS1, HYAL2, STAP2, DARS1, ERN2, MSANTD3, KLF4, NXPE2, XK, CDR2L, ITPKA, ACAA2, DDIT4, EPSTI1, RETREG1, NOL6, PXMP2, MEP1A, GRAMD2B, BCL2L15, GLTP, ACVRL1, VIPR1, PACSIN2, ADCY3, F2RL1, ENTREP3, SDHD, FMO4, GUCA2A, PPP1R14D, KIF13B, ATP5MC1, STAB1, TST, NR3C2, TSPAN1, ATOX1, GALK1, CIDEC, VILL, MYO5B, MZB1, EVA1A, AKR1B15, PLCD1, ABCD3, TKTL1, TRPM4, PDGFD, CD163L1, C6orf136, IGSF9, EPHX2, MYO1D, NECTIN3, GALNT12, SEMA6A, RHEB, DENND2A, PLCG2, SST
Column: 41598_2022_6934_MOESM3_ESM.xlsx-Blue-x
Caption: a regulatory network between lncRNAs and protein-coding genes. We found LINC01018, ITCH-IT, ITPK1-AS1, FOXP1-IT1, FAM2**3**  Supplementary Information 3

Genes (732): FANCD2, DHX37, PROSER1, NUP210, IMPDH1, PUS7, TMT1A, FASN, MCM6, TIMELESS, ATOSA, MRPL50, RRS1, POLB, NAT9, DNTTIP1, NDUFA6, ATP6V1F, SPECC1L, SNTB1, PDCD5, H2AZ1, CDCA8, RERE, ATAD2, NIT2, EFCAB11, PCID2, VMA21, CTSV, NME1, CSE1L, EBNA1BP2, PPIAL4A, SLC11A2, IRAK1, ABCE1, GPT2, POLR2F, ECE2, TFDP1, CEMIP, CENPE, SPDL1, NOP2, KCTD14, PINK1, FBXO5, GMPS, H3-3B, PRPF19, CDK2, RPUSD1, TMEM97, KPNA2, AXIN2, LMNB1, UHRF1, ASB9, HEATR1, POMP, VARS1, PNO1, SIGMAR1, HROB, NEU1, BRAT1, MIDEAS, SLC12A9, PSMB3, NUP62CL, POLR3K, RPN2, CITED2, NCAPG2, PRPS1, ZBTB33, ITPA, MYO1C, CKS1B, TOMM34, AATF, WDR4, DPM1, NEBL, LFNG, NCAPG, PJA2, CPAP, HJURP, ALG3, TRAK1, CDK1, WDR18, CKS2, PTCD1, DTX2, C2, OGFR, AURKA, MATN2, OSER1, NOPCHAP1, NIP7, ANKRD20A1, NAA20, CIMIP2C, NAMPT, DSCC1, SHMT2, TRAP1, PPP1R35, NOP56, TGDS, PRMT1, DLGAP5, HMMR, MET, ATIC, ID2, CDC25B, JADE3, PKM, ERGIC3, SKA3, PODXL2, NR2C2AP, FOXQ1, RNF43, ANKRD12, NOP16, SLC7A5, MFSD12, PABPC1, PSMG4, BIRC5, CELSR3, POLA1, GINS2, FOXO4, PRPF4, SMIM14, E2F5, FAM241B, NPTN, AUNIP, UBE2I, PACC1, INSIG1, BORA, NOLC1, TOMM6, RANBP1, ZSWIM6, APRT, TTK, TRIM28, EXOSC4, DEPDC1B, RNPS1, RTKN, HSP90AB1, PTRH1, GAPDH, NUTF2, RFC3, PDX1, GTF3C5, CHD9, UBQLN4, ZPR1, TUBA1C, PPAT, SERF2, EIF4E3, GFUS, ARFGAP1, CHCHD6, NOC3L, DCAF13, PAQR4, TAGLN2, ARRDC4, CKAP5, YARS1, ZNF200, ZMYND19, STMN1, NAT10, SKP2, TRIB3, TEDC2, HENMT1, RPL29, IFITM1, TRPC4AP, ANAPC1, PRKDC, PCLAF, CCNE1, PSMD14, KAT2A, BCAP31, RPS7, BZW2, FEZ2, CDC20, DDX39A, ARID3A, ZBTB9, TXNIP, CSTB, EXOSC8, TPD52L2, LMBR1, VEGFA, SLC3A2, RXRA, RP9, DNAAF5, CDC25C, SYNE4, SLC25A22, KITLG, SLC7A1, CDCA5, HELZ2, CENPW, SMOX, LAS1L, PLSCR4, XPO4, EMG1, ECT2, PCNA, LY6G6D, PPIL1, KAT2B, NUP155, METTL1, MRPS17, MCM2, SUV39H1, EIF3H, GPATCH4, POLR1D, ITGA8, LSM4, CKAP2L, CPSF3, SNRPF, SLC25A15, LSM5, BOP1, RAN, PRDX4, RNFT2, PTGR3, STRAP, PPA1, IER3, MIPEP, CLCC1, DKC1, RUBCNL, CCDC34, LIPG, ENTR1, MANF, CCDC86, IFRD2, CXCL1, MRPL37, SLC2A1, DDX56, FANCG, PEMT, HSPH1, ADK, EIF3B, LMNB2, CLDN1, NFE2L3, BUD23, EXOSC3, MIER1, MCM10, TROAP, SACK1H, RAB27A, TGIF2, SINHCAF, GTF2IRD1, MTHFD2, RUMY4, SMC4, CUL4A, TBC1D16, SQLE, FOXM1, NUF2, CDT1, NKRF, CDCA7, HMGA1, POFUT1, CPEB3, CCT2, FXYD5, PERP, CIP2A, YDJC, FBL, MTERF3, AGL, MYC, MEF2D, ECI2, NDC80, GTPBP4, FGGY, ARMC10, CCPG1, KHSRP, TK1, ADCY9, HES6, PUS1, PRC1, DGLUCY, DDX27, EBPL, ODC1, GNPDA1, IARS1, EEF1E1, MCM4, CMSS1, PTDSS1, CACYBP, EDAR, SHLD1, HAUS7, NHP2, RFC4, LRP8, TTPAL, CCDC167, RPA3, RCC2, RPS24, CDK4, C1orf21, TESC, NTHL1, ELOC, TRIP13, DESI1, RPL6, FGFR4, RFWD3, CHAF1B, PBK, BRIX1, SLC25A23, NT5DC2, DPH2, SECISBP2L, ASF1B, SERINC1, DNAJA1, UTP14A, TIMM10, EIF6, PUM3, CHEK2, DDIAS, EPHA1, PARPBP, P2RY1, MRPS26, DDX21, KIF11, PYCR1, TGM2, RPS15, HM13, ZNF511, PPM1A, PELI2, RAD54L, CAD, RRP12, LYAR, KIF4A, CHEK1, RAC1, NCAPD2, RXYLT1, WDR12, PPM1H, ERO1A, SLCO4A1, SRSF5, PAFAH1B3, TEAD4, LRRN2, ADHFE1, G6PD, HSPA8, PRR7, ZNF593, ZIC2, MELK, MYEOV, HSPD1, LAGE3, CENPF, CYP4V2, PPP1R14B, TKT, NUP107, FEN1, NTN4, NME1-NME2, ALDH4A1, ORC6, ETV4, PROCR, CCNA2, GZMB, MRPL17, CENPN, RPS6KA5, NMU, HPRT1, RNASEH2A, NELFCD, PDCD2, TGIF1, PES1, CKAP2, PIMREG, EEF2KMT, KIF23, VAMP2, PNPLA7, RRP7A, CDCA4, SNRPB2, GSPT1, RHBDF2, AZGP1, NUP205, PAFAH1B1, EXOSC5, EFTUD2, POC1A, NTAQ1, MRPL36, ADRM1, TMEM147, CCT3, UBE2C, AIF1, DDX10, RUVBL1, CARHSP1, RPP40, ACTL6A, AURKB, KDM1A, SNRPG, HELLS, UQCC1, ATP5F1A, CDCA3, CPEB2, TRAK2, TBC1D31, DPY19L1, TEX30, MND1, SRM, ECHDC2, DHCR7, TOMM40, CDC45, SAPCD2, SOX4, PIGU, JPH1, ELK1, TACC3, ENOPH1, MXD4, MMP12, RAE1, PAICS, CCNB1IP1, EPOP, TRMT1, PHF19, PSMG1, ZNRF3, GNG4, SNRPD2, ADGRG1, CCNB1, MRPS12, TPX2, LONP1, TOP1MT, SYT7, KIF2C, GNL3, TALDO1, PA2G4, ANLN, TOMM5, SPC25, NCAPD3, KIFC1, RPS21, TTF2, LAPTM4B, EXOSC7, NSMF, AHCY, NTMT1, TSHZ1, PID1, POLQ, SNRPB, NOS3, PRIM1, OTUD6B, RPF2, POLR2D, HACD3, EXO1, CDC25A, SORD, ATAD3A, SMYD2, GPSM2, RAB5IF, TOP2A, GPER1, POLR1C, GRWD1, DACH1, PSMB2, CBX2, NPRL3, NUDC, NUP93, PTEN, NMRAL1, MCM3, CDKN3, GTF3A, POLA2, CEP55, PPRC1, IMPDH2, DPCD, KIF20A, MCM7, YTHDF1, EPHB3, CEP78, PCSK9, SOX9, F12, MTHFD1L, CCT7, NPM3, KIF14, PRMT3, ZWINT, SND1, UCHL3, ENC1, GTF2F2, PUF60, ZDHHC9, LSM7, SLC39A10, OPTN, C8orf33, SNRPC, STIL, GRM8, FIRRM, BYSL, GPR180, ILF2, EVPL, HSPE1, SRPRB, COA1, TTYH3, RANGAP1, NEK2, SCD, ASPM, NOB1, PLK4, POLE3, AFF1, NONO, MRPS23, CREBRF, OIP5, NAA10, FRZB, ASCL2, GDF15, SCN9A, JAG2, RIPK2, CDK5RAP1, SLC52A2, KIF20B, THOC3, TEX10, RNASEL, DIAPH3, NIFK, NEK6, SPOUT1, UBAC2, ZNF598, POLD2, E2F3, MRGBP, UTP4, CNST, CENPA, NUSAP1, CDH3, PRDX1, PURA, EMD, RRP1, NUDT5, RAD51AP1, GLA, HDGF, PLAGL2, KCNQ1, PPIH, STIP1, NSDHL, PAK1IP1, FASTKD4, IMP4, RPUSD4, GDPD5, MAD2L1, PSAT1, ERP27, BCL2, ACACB, DCUN1D5, SRPX2, EZH2, RACGAP1, BCL2L12, APMAP, PGK1, RCC1, UBE2T, PAM16, SLC5A6, COMT, BACE2, TMTC4, METTL26, NUP37, SLC38A5, CCNB2, NOP58, PPP1CB, RPL13, CRY2, HSP90AA1, C19orf53, CIPC, CBX3, GLO1, DSN1, AVL9, OSBPL1A, PTTG1, RPL36A, CCNF, E2F6, SUGT1, VSNL1, FAM110A, GCSH, ASPA, QPRT, IPO4, PDRG1, AMMECR1, GSTP1, PDCD2L, NXT1, XPO5, GGCT, MIF, NCOA1, RPL34, DNMT1, MZT1, BMS1, POLE2, CCT8, SYNCRIP, FANCI, GLRX3, BUB1, CTNNBL1, UQCC2, SLC25A39, RMI2, ASNS, CCT6A, ASPSCR1
Column: 41598_2022_6934_MOESM3_ESM.xlsx-Turq-x
Caption: a regulatory network between lncRNAs and protein-coding genes. We found LINC01018, ITCH-IT, ITPK1-AS1, FOXP1-IT1, FAM2**3**  Supplementary Information 3

Paper: PMC8863977 (part 2 of 2)
